Paper: PMC10116721
Gene lists read by software from the paper's tables and supplementary files (Rummagene). Names were converted to human gene symbols, whatever the organism studied; row order is not kept.

Column: 12958_2023_1088_MOESM7_ESM.docx-0-Gene
Caption: synthesized cDNA was used as the template for qRT-PCR. Primers are shown in Table S**3**  Additional file 7
Genes (12): AMH BAX BCL2 BMP15 CYP11A1 CYP19A1 ESR1 FSHR GDF9 LHCGR PCNA TP53
